Paper: PMC12011169
Source: Rummagene, which extracts columns of genes from supplementary tables. Genes are given as human symbols even where the study used another organism, and not in the table's order.

Column: main.nxml--GENE
Genes (33): ETHE1 CBS BCKDHB ACSF3 ETFA ALDH6A1 DHTKD1 ACAD8 CUBN BTD ECHS1 MICOS13 ASPA DBT CD320 DNAJC19 ADK AUH BCKDHA ACAT1 ETFDH AGK DLD AHCY ACADSB BOLA3 FBP1 ETFB CPS1 ATP5F1D D2HGDH ABCD4 CLPB
